Paper: PMC12641387
Source: Rummagene, which extracts columns of genes from supplementary tables. Genes are given as human symbols even where the study used another organism, and not in the table's order.

Column: crc-25-0357_supplementary_methods_suppsm.docx-0-Probe_Target
Genes (7): ACTB, FOXN1, KRT5, HLA-DRA, DLL4, AIRE, KRT8
